Paper: PMC11076866
Source: Rummagene, which extracts columns of genes from supplementary tables. Genes are given as human symbols even where the study used another organism, and not in the table's order.

Column: BLOOD_BLD-2023-022343-mmc1.xlsx-ST4_TestedPeptides-Unnamed_4
Genes (66): AP3B1, APOBEC3B, APOBEC3H, ARF6, ARHGEF39, DDX20, DEPDC1, DHX33, DHX37, DHX38, DOCK10, DOK2, E2F2, EXO1, F13A1, FANCA, FBXO7, FKBP2, HLA-DPA1, HLA-DPB1, HNRNPUL1, IGSF3, IL10RA, INCENP, KIAA0040, KLHDC9, LGALS3, LILRB4, LTA, MCM10, MCM3, MIS18BP1, MKI67, MRPS34, MTHFD1, MYO1G, MYO3B, NANS, NDUFAF1, NUP210, OAS1, PARP4, PDCD11, PDIA6, PFAS, PLK4, PPP6R1, RAI1, RPS14, RPS4Y1, RPS6KB2, SIK1, SLAMF1, SLC35B1, SLC5A6, SRGN, SRP14, SSR1, TAF2, TIAM2, TXNDC11, UAP1L1, UBE2G2, USP15, XRCC1, ZNF419

Column: BLOOD_BLD-2023-022343-mmc1.xlsx-ST6_OverviewAllMiHAs-Unnamed_1
Genes (116): AKAP13, AP3B1, APOBEC3B, APOBEC3H, ARF6, ARHGDIB, ARHGEF39, BCAT2, BCL2A1, CCL4, CENPM, CLYBL, CTSH, CYBA, DDX20, DDX3Y, DEPDC1, DHX33, DHX37, DHX38, DOCK10, DOK2, DPH1, E2F2, EBI3, ERAP1, ERGIC1, EXO1, F13A1, FANCA, FBXO7, FKBP2, FUCA2, GEMIN4, GLE1, GSTP1, HEATR1, HLA-DPA1, HMHB1, HMSD, HNRNPUL1, IGSF3, IL10RA, IMMT, INCENP, ITGB2, KIAA0040, KLHDC9, LGALS3, LILRB4, LTA, MAN2B1, MCM10, MCM3, MIS18BP1, MKI67, MOB3A, MRPS34, MTHFD1, MYO1G, MYO3B, NADK, NANS, NCAPD3, NDC80, NDUFAF1, NUP133, NUP210, OAS1, P2RX5, P2RX7, PARP4, PDCD11, PDIA6, PFAS, PLK4, PNP, PPP6R1, PRCP, RAI1, RPS14, RPS4Y1, RPS6KB2, SIK1, SLAMF1, SLC1A5, SLC35B1, SLC5A6, SON, SP110, SRGN, SRP14, SSR1, STK32C, SWAP70, TAF2, TIAM2, TMSB4Y, TOR3A, TRIM22, TRIM42, TRIP10, TTK, TXNDC11, TYMP, UAP1L1, UBE2G2, UGT2B17, USP15, UTY, WNK1, XRCC1, YIPF1, ZDHHC6, ZNF419, ZNFX1
